Gene lists read by software from the paper's tables and supplementary files (Rummagene). Names were converted to human gene symbols, whatever the organism studied; row order is not kept.

Genes (61): ESRRA, CTBP2, ALDH5A1, TTR, CYP17A1, ALOX5, PDK4, CBR1, NFE2L2, CA6, ADORA3, CA2, ESRRG, PTPRS, ALPL, AKR1B10, ESR1, ACE, BHMT, FFAR4, TLR9, MAPT, MB, APEX1, ABCC1, ABCB1, MIF, ANPEP, ADRA2A, IL2, IL6, PDK3, GAA, ABCC2, TNF, GRIK1, ABAT, CA4, CA1, CA9, MAOB, ERAP1, NOS3, ESRRB, ACP1, TYR, ALOX15, AKR1C4, IFNG, ABCG2, SLC2A1, BACE1, CYP19A1, CES1, PDK1, IL1B, CHEK2, ALOX12, APP, MAOA, AKR1B1
Column: 41538_2025_Article_459.nxml-Table_3-Gene_name

Genes (61): GLO1, ERAP2, CTSB, KYNU, F2, GRIK2, MMP26, IDO1, HTR2C, ECE1, MPG, GSR, MMP15, EDNRB, OPRM1, HDAC8, PAM, MMP2, EPHX2, HTR7, GNG2, NFKB1, MCL1, C3AR1, GNB1, DPP7, NQO2, FOLH1, MMP1, GHSR, HSP90AA1, KCNH2, CASP3, FUT7, CTSL, GFER, CNR1, EPHX1, F3, GABBR1, HSD11B2, CTSC, PLA2G4A, GRIA1, COMT, MGLL, FOS, CNR2, EDNRA, CYP1A2, FFAR1, LTA4H, ODC1, MMP9, HDAC2, LPAR1, KLK5, PPIA, HTR2B, LAP3, KDM4C
Column: 41538_2025_Article_459.nxml-Table_3-Gene_name_1

Genes (382): PADI4, PIM3, SDHB, NFE2L2, PPARG, CPA3, PDK1, PRKCB, TYR, KLK14, ABCC2, HTR2A, GRM3, TRPM2, IL1B, GLO1, FOLH1, PRKACA, KDM3A, CES2, GSTK1, SHBG, CCR3, ADRA1B, HTR1B, TTR, HDAC8, GSR, ESR1, CTBP2, MB, MPG, GDA, GRIK1, TGM2, P4HB, NQO1, BHMT, GPBAR1, SLC2A1, GSTP1, NR0B2, ABCC1, APEX1, ALPL, SLC2A2, EPHX2, SLC1A2, KLK4, CHIA, KLK1, IDO1, CYP17A1, PTPN1, SLC15A1, HTR1D, PAFAH1B2, MDM4, SLC6A3, TAS2R31, PRKCG, PRKCE, FFAR1, PADI3, CTSL, KCNN4, MAP3K7, OPRM1, FABP4, MMP3, ALOX12, CTNNB1, CAPN2, PAX8, HTR2C, GABBR1, FFAR4, ADRA2B, SNCA, PDK4, MAPT, PRKCA, NR4A1, HSD11B1, PRKCD, DBH, CYP3A4, EIF4A1, GRIA1, AKT3, GUSB, AKR1C2, NAMPT, ERAP1, CYP19A1, GFER, HTR5A, GRM2, ODC1, JUN, ATIC, PRKCH, KIF11, EIF4H, ADORA2B, PNP, FABP3, CA6, PAM, PTPN2, CAPN1, SLC6A4, BLVRB, CASP3, GAA, HDAC2, PDK3, ADRA1A, EPHB2, CHRNA7, MAOB, MAP2K6, EP300, MME, ALDH5A1, EPAS1, KAT5, KYNU, GRIK2, KCNA5, KDM2B, BRD2, CA1, CYP2D6, MITF, DPP7, ABCG2, KDM4B, LTA4H, ACE, F3, KDM5C, KCNK9, GNG2, HDAC1, TNFRSF1A, DDAH1, ALOX15, CA4, PIK3CG, GPR84, CTSS, KLK5, CTSK, FUT7, CPA1, MMP15, NOS3, RAD51, CPB2, APP, CTSC, AKR1B1, MMP26, MCL1, CASP6, ACVRL1, KLK7, CTSH, LIG1, HMGB1, DRD3, GHSR, EPHA6, SCN9A, MMP9, FAAH, CHAT, HDAC11, LPAR3, CA2, ACHE, CTSG, EGLN1, TYMP, MC1R, LAP3, CASP1, APOA1, CCR1, PIM1, CCKBR, CASP9, ERCC5, CBX4, AKR1C1, EDNRB, ABCB1, CMA1, KAT2B, DRD1, CA9, PARP14, GRIK3, MMP2, HSP90AA1, KDM5B, PHLPP2, FH, NQO2, LPAR2, CA3, KLKB1, PLA2G4A, ERAP2, CSK, ELANE, EPHA3, CDC25C, ACP1, MTNR1A, KDM5A, MAP3K8, LTB4R, ADRA2A, SENP7, MIF, MAP2K3, FTO, TYMS, HSD17B10, ADA, CES1, FOS, AOC3, MGLL, TACR1, PLAU, ESRRA, TNF, BRD4, ESRRG, EIF4E, KMO, ESRRB, CTSB, AGER, HTR6, EPHB1, KLK8, MAPK10, BACE1, ADRA2C, DPP9, CPN1, DYRK1B, PADI1, GPR183, KDM4A, MAP2K1, KCNH2, ATM, IGFBP3, ADORA1, HTR7, ADAMTS5, EPHA1, NFKB1, HTR4, MMP16, EGFR, DHFR, KDM1A, CYSLTR1, HPRT1, CDC25B, PPIA, MAPK8, CBR1, PTPRS, DPP8, EPHB4, TLR4, MMP1, SLC6A2, ACE2, AKR1C4, ECE1, NMUR2, KDM4C, COMT, CYP4F2, GLS, FCER2, HMGCR, CASP7, CTRB1, EPHA2, ACR, DHODH, HLA-DRB1, NLRP3, MPO, DRD2, ALPG, BTK, NOX4, PIM2, CREB1, HTR1A, EPHX1, ADRB1, PTPRC, CXCL8, ADORA2A, HPGDS, AKR1B10, HSPD1, CASP4, NR1H4, PADI2, ALDH1A2, GRM6, CDC7, FAP, CNOT7, EPHA4, HCAR2, CNR2, EPHA5, LPAR1, HSD11B2, FEN1, EDNRA, BBOX1, C3AR1, FPR1, ANPEP, SUCNR1, PGF, NAAA, CACNA2D1, IKBKG, CYP2C19, FABP2, BRAF, OPRK1, TH, OXER1, TLR9, KCNA3, CYP1A2, PLA2G10, ADORA3, F2, MAOA, BRD3, MT-ND4, ALPI, ADRB3, DPP4, HTR2B, GNB1, GSTA1, AMY2A, PLA2G4C, CNR1, PDE4A, KCNMA1, FLT3, DYRK1A, EPHB3, IL2, ALOX5, ABAT, HIF1A, MPI, NISCH, ALOX15B, ADRA1D, CHEK2, PLAUR
Column: 41538_2025_459_MOESM2_ESM.xlsx-Sheet1_2-Target_Name

Paper: PMC12167384
